Paper: PMC11358540
Gene lists read by software from the paper's tables and supplementary files (Rummagene). Names were converted to human gene symbols, whatever the organism studied; row order is not kept.

Column: 41467_2024_Article_51751.nxml-Table_2-Gene; 41467_2024_51751_MOESM4_ESM.xlsx-Supplementary_Data_7-Unnamed_2
Genes (26): ABCA3, CSNK1D, DNM1L, DYNLL2, EHBP1L1, EMC2, FZD2, HDDC2, HMCN2, IGFN1, KIF7, KLF6, LCE5A, MLLT1, MYO1G, NRXN3, PIGG, PLCD3, PRDM16, PRKCZ, PSMF1, RELB, TELO2, TRIM27, TSPYL5, TTC33

Column: 41467_2024_51751_MOESM4_ESM.xlsx-Supplementary_Data_1-Unnamed_3
Genes (58): ABCA3, ADAMTS1, AMFR, CCDC34, CDC42BPB, CIAO2A, CLIP4, CSNK1D, CUL1, DIP2C, DNAAF5, DNM1L, DYNLL2, EMC2, FZD2, GOLGA3, HAAO, HDDC2, HIP1, HMCN2, IGFN1, ITPK1, JAG2, KCNJ8, KIF7, KLF6, KMT2C, LCE5A, LIG1, LRPAP1, MEGF8, MLLT1, MNX1, MTA1, MYO1G, NRXN3, PHLDB3, PIGG, PLCD3, PSMF1, RELB, RNF126, RPS6KA4, RTN4RL1, SACS, SLC25A31, SYNGR1, TELO2, TLL2, TMEM11, TRIM27, TSPYL5, TTC33, TUSC3, UBE4B, ZFYVE27, ZNF280D, ZNF385D

Column: 41467_2024_51751_MOESM4_ESM.xlsx-Supplementary_Data_2-Unnamed_3
Genes (9): ATP2B1, EHBP1L1, EPHA2, INPP5A, PRDM16, SORCS2, TCHP, TNS1, USP43

Column: 41467_2024_51751_MOESM4_ESM.xlsx-Supplementary_Data_3-Unnamed_2
Genes (25): ABCA3, CSNK1D, DNM1L, DYNLL2, EHBP1L1, EMC2, FZD2, HDDC2, HMCN2, IGFN1, KIF7, KLF6, MLLT1, MYO1G, NRXN3, PIGG, PLCD3, PRDM16, PRKCZ, PSMF1, RELB, TELO2, TRIM27, TSPYL5, TTC33

Column: 41467_2024_51751_MOESM4_ESM.xlsx-Supplementary_Data_9-Unnamed_2
Genes (26): ABCA3, CSNK1D, DNM1L, DYNLL2, EHBP1L1, EMC2, FLG2, FZD2, HDDC2, HMCN2, KIF7, KLF6, MLLT1, MYO1G, NRXN3, PIGG, PLCD3, PRDM16, PRKCZ, PSMF1, RELB, TELO2, TMEM9, TRIM27, TSPYL5, TTC33

Column: 41467_2024_51751_MOESM4_ESM.xlsx-Supplementary_Data_10-Unnamed_1
Genes (397): ABCA3, ABHD2, ABL1, ACBD4, ACER1, ACSBG2, ADAM11, ALKBH7, ALYREF, AMDHD2, ANAPC11, ANGPT4, ANPEP, AP3S2, AP5B1, APOC2, APOE, ARHGAP27, ARHGDIA, ARHGEF16, ARPIN, ASB16, ASCL5, ASPSCR1, ATP6V0C, ATXN7L3, BAIAP3, BANF1, BCAM, BCL3, BICD1, BLOC1S3, BRICD5, C11orf68, C1QL1, C1orf174, C20orf202, C3, CACNA1H, CALML6, CAMSAP2, CAPN1, CAPS, CARD6, CASKIN1, CATSPER1, CATSPERH, CCDC154, CCDC27, CCDC43, CCDC57, CCDC85B, CCM2, CCNF, CD7, CD70, CDC42EP2, CDCA5, CDK11A, CDK11B, CEACAM16, CEACAM19, CEMP1, CEP104, CFAP74, CFL1, CKM, CLASRP, CLCN7, CLPP, CLPTM1, CPLX1, CPQ, CRB3, CSNK1D, CSRP1, CST6, CTSW, CUEDC1, DBF4B, DCAKD, DCXR, DDX56, DENND1C, DFFB, DGKQ, DNAAF19, DNASE1L2, DNM1L, DPF2, DRAP1, DUS1L, DUS3L, DYNLL2, E4F1, ECI1, EFEMP2, EFTUD2, EHBP1L1, EIF1AD, EIF3E, EMC2, EME2, EPX, ERCC1, ERCC2, EXOC3L2, EXOSC2, FAAP20, FAHD1, FAM110A, FAM171A2, FAM89B, FANCI, FASN, FASTKD4, FAU, FGD4, FGFRL1, FIBP, FKBP1A, FLG, FLG2, FMNL1, FN3K, FN3KRP, FNBP1, FOSB, FOSL1, FOXK2, FRMD8, FUBP3, FUT3, FUT5, FUT6, FZD2, GABRD, GAK, GAL3ST3, GEMIN7, GFAP, GFER, GJC1, GNB1, GNPTG, GPATCH8, GPR107, GPR25, GPS1, GRN, GTF2F1, HAGH, HDAC5, HDDC2, HES5, HEXIM1, HEXIM2, HEY2, HIGD1B, HMCN2, HRNR, HS3ST6, HSF5, IDH2, IDUA, IFT140, IGFALS, IGSF23, ITGA2B, KAT5, KCNK7, KCTD5, KHSRP, KIF18B, KIF21B, KIF7, KLC3, KLF6, LAD1, LAPTM4B, LONP1, LPO, LRRC45, LRRC47, LTBP3, MAFG, MAP3K11, MAP3K14, MAPK8IP3, MARK4, MEGF6, MESP1, MESP2, MKS1, MLLT1, MLST8, MMEL1, MORN1, MPO, MRPL49, MRPS23, MRPS34, MSI2, MSRB1, MTDH, MTMR4, MUS81, MYL5, MYO1G, NACAD, NADK, NARF, NAV1, NCOA7, NCS1, NDUFA11, NDUFB10, NHERF2, NKPD1, NME3, NMT1, NOXO1, NPB, NPC1L1, NPW, NRTN, NRXN3, NSFL1C, NTHL1, NTN3, NUBP2, NUDCD3, OGDH, OGFOD3, OR4D1, OR4D2, OVOL1, P4HB, PACS1, PANK4, PCGF3, PCYT2, PDE6B, PDPK1, PEX10, PEX11A, PGP, PHLDA3, PIGG, PKD1, PKP2, PLCD3, PLCH2, PLEKHM1, PLIN1, POLA2, POLG, PPIA, PPM1N, PPP1R13L, PPP1R27, PPP1R37, PRDM12, PRDM16, PRKAA1, PRKCZ, PRR22, PRSS27, PRSS33, PRSS41, PSMF1, PSPN, PTGER4, PTX4, PURB, PVR, PYCR1, RAB26, RAB40B, RAC3, RAD21L1, RAMP3, RANBP3, RELA, RELB, RER1, RFNG, RFX2, RLBP1, RNASEH2C, RNF151, RNF217, RNF43, RNPS1, RPL37, RPL3L, RPS2, RSPO4, RTN2, RUNDC3A, S100A10, S100A11, SART1, SCRT2, SCYL1, SDCBP2, SECTM1, SF3B2, SIPA1, SIRPB1, SIRPB2, SIRPD, SIRPG, SIRT7, SKI, SLC16A3, SLC25A23, SLC25A39, SLC25A41, SLC25A45, SLC26A1, SLC35E2B, SLC4A1, SLC52A3, SMIM1, SNPH, SNX32, SPDYC, SPSB3, SRRM2, SRSF1, SRXN1, SUPT4H1, SYNGR3, SYVN1, TBC1D24, TBCD, TBL3, TCHH, TELO2, TEX14, TICRR, TIGD3, TM7SF2, TMED4, TMEM175, TMEM204, TMEM52, TMEM74B, TMEM9, TMUB2, TNFSF14, TNFSF9, TOMM40, TP73, TPD52L1, TPRG1L, TPSAB1, TPSB2, TPSD1, TPSG1, TRAF7, TRAPPC6A, TRIM27, TSC2, TSGA10IP, TSPYL5, TSR3, TTC33, TTC34, TUBB4A, UBE2I, UBTF, UNKL, UQCC4, UTS2R, VASP, VEZF1, VMAC, VPS51, WDR45B, WDR93, WRAP73, YARS2, ZFPL1, ZMIZ2, ZNF141, ZNF296, ZNF311, ZNF595, ZNF598, ZNF710, ZNF718, ZNF721, ZNF732, ZNHIT2, ZSCAN23

Column: 41467_2024_51751_MOESM4_ESM.xlsx-Supplementary_Data_11-Unnamed_1
Genes (52): BMI1, BRCA1, CBFB, CDK7, CDK8, CDK9, CHD1, ELF1, EP300, EZH1, GLI1, GTF2I, GTF3C2, HIC1, HLTF, HSF1, IRF1, KLF5, MAFA, MAFB, MYC, MYH11, NR3C1, PHF8, PLAG1, POLR2A, POLR3A, POU2F1, POU5F1, RCOR1, RELA, REST, RUNX1, SIN3A, SMAD1, SMAD4, SMARCA4, SP2, SPI1, SRF, SUZ12, TAF1, TAF3, TAL1, TBP, TEAD4, TF, YY1, ZBTB33, ZBTB7A, ZNF143, ZNF263

Column: 41467_2024_51751_MOESM6_ESM.xlsx-Supplementary_Fig_4-SigGenesInSet
Genes (15): ABCA3, DNM1L, DYNLL2, EPHA2, HDDC2, ITPK1, JAG2, MEGF8, MYO1G, PIGG, RNF126, SLC25A31, TLL2, UBE4B, USP43
